Paper: PMC4817907
Gene lists read by software from the paper's tables and supplementary files (Rummagene). Names were converted to human gene symbols, whatever the organism studied; row order is not kept.

Column: supp_2.1.e51_table_e-1.xlsx-table_e-1-Table_e-1_Established_epileptic_encephalopathy_genes_used_as_reference_genes_in_the_original_n_29_and_current_study_n_51
Caption: Data Supplement
Genes (51): SIK1 ALG13 HCN1 SLC6A1 KCNQ2 KCNB1 MEF2C PCDH19 ST3GAL3 KCNT1 PNPO MECP2 TBC1D24 GABRB3 PNKP UBE3A SLC25A22 SCN2A SZT2 HNRNPU CNKSR2 SPTAN1 CACNA2D2 DEPDC5 MBD5 BRAT1 SYNGAP1 STXBP1 GABRG2 ARX KCNA2 WWOX CHD2 CDKL5 GRIN2A GABRA1 ARHGEF9 GRIN1 SLC35A2 FOXG1 SLC2A1 DOCK7 GNAO1 GRIN2B SCN1A PLCB1 SLC13A5 STX1B SCN8A DNM1 NAPB
